Paper: PMC10242934 (part 7 of 9)
Gene lists read by software from the paper's tables and supplementary files (Rummagene). Names were converted to human gene symbols, whatever the organism studied; row order is not kept.

Column: 12967_2023_4211_MOESM7_ESM.xlsx-RMB_metab_UMAP_DEG-Cluster_7
Genes (746): AACS AADAT AANAT AASDHPPT ABCA1 ABCC5 ABCC8 ABHD5 ACAA1 ACAA2 ACACA ACAD8 ACADVL ACAT2 ACER3 ACHE ACO1 ACOT8 ACOX1 ACP1 ACP2 ACSL1 ACSL3 ACSL4 ACYP1 ADCY1 ADCY3 ADCY6 AFMID AGK AGL AGPAT3 AGPAT4 AHCY AHCYL1 AK3 AKR1A1 AKT1 ALAD ALDH2 ALDH3A2 ALDH5A1 ALDH9A1 ALG10B ALG13 ALG14 ALG2 ALG6 ALG8 ALG9 AMD1 AMDHD2 ANP32A APOE APRT ARF3 ARFGEF2 ARSB ARSK ASAH1 ASL ASNS ASS1 AUH B3GAT1 B3GAT2 B4GALT3 B4GALT4 B4GALT6 BCAT1 BCAT2 BLVRB BMP1 BPNT1 C1GALT1 CA4 CACNA1A CACNB3 CAD CALM2 CANX CASC3 CAT CBR3 CCNC CCT5 CCT7 CDIPT CDK19 CDK8 CDS2 CEPT1 CERK CERS2 CERS5 CERT1 CES2 CHKA CHKB CHPT1 CHRM3 CHST12 CKB CLOCK CNDP2 CNOT10 CNOT2 CNOT3 CNOT4 CNOT6 CNOT7 COASY COMT COX15 CPT1C CPT2 CREBBP CROT CS CSAD CSGALNACT2 CSNK1G2 CTNNB1 CTPS1 CTPS2 CTSA CYC1 D2HGDH DAD1 DBT DCK DCP1A DCPS DDX20 DDX6 DECR1 DGAT1 DGKB DGKD DGKE DGKG DGKI DGKZ DHCR24 DHFR DHPS DIS3 DLD DLST DNMT1 DNMT3A DPYD DSE DTYMK DUT EBP ECI1 EDEM3 EEF1B2 EEF1D EIF2B1 EIF2B2 EIF2B4 EIF2B5 EIF2S3 EIF3A EIF3B EIF3C EIF3E EIF3F EIF3J EIF4A1 EIF4A2 EIF4A3 EIF4B EIF4EBP1 EIF4G1 EIF5 EIF5B ELOVL4 ENO1 ENOPH1 ENTPD4 ENTPD5 ENTPD6 EP300 EPRS1 ESRRA ETNK1 EXOSC1 EXOSC5 EXOSC6 EXOSC9 EXT1 FAR1 FBXL3 FBXL5 FBXW2 FBXW4 FBXW5 FBXW7 FDPS FH FHIT FIG4 FLAD1 FPGS FUT8 GAA GALE GALK2 GALNT11 GALNT2 GALNT7 GAMT GAPDH GATM GBA1 GBA2 GCDH GCLC GFPT2 GGCT GGCX GGT7 GLB1 GLCE GLO1 GLS GLUL GMPS GNAI2 GNAO1 GNB1 GNB3 GNB4 GNB5 GNE GNG2 GNG4 GNG5 GNPAT GNS GPAA1 GPAM GPC1 GPC2 GPC6 GPCPD1 GPHN GPI GPT2 GPX4 GPX7 GSPT2 GSTA4 GSTK1 GSTZ1 HACL1 HADH HADHA HADHB HAGH HDAC3 HEMK1 HEXA HIBCH HIF1A HK1 HK2 HMGCL HMGCR HMGCS1 HMMR HNRNPD HPRT1 HS6ST1 HSD17B10 HSD17B12 HSD17B4 HSD17B7 HSPA1B HSPA8 HSPD1 IDH1 IDH2 IDH3A IDS IMPA2 IMPDH1 IMPDH2 INHBB INPP4A INPP5B INPP5E IQGAP1 ITPA IVD KCNB1 KCNC2 KDSR KHSRP KIF13A L2HGDH LDHA LDHB LGMN LMAN1 LONP2 LPCAT1 LPCAT3 LPGAT1 LPIN1 LSM2 LSM3 LSM4 LSM5 LSM6 LSS LTA4H LTC4S LYPLA2 MAGOH MAN1A2 MAN1B1 MAN2A1 MAPDA MAPK11 MAPK14 MAPKAPK2 MARCKS MAT2A MAT2B MBOAT2 MCCC1 MCCC2 MCFD2 MDH2 ME2 ME3 MED1 MED10 MED11 MED12 MED13L MED14 MED15 MED17 MED19 MED22 MED23 MED24 MED26 MED29 MED30 MED6 MED7 METTL2B METTL6 MGAT1 MGAT4A MGAT5 MGLL MGST2 MGST3 MIF MINPP1 MLX MLYCD MMAB MMUT MOGS MPI MRI1 MTHFD1 MTHFD2 MTHFD2L MTHFR MTMR1 MTMR14 MTMR3 MTMR4 MTMR6 MTOR MTR MVD MVK NAGK NAMPT NCBP1 NCBP2 NCOA1 NCOA2 NCOA3 NCOA6 NCOR1 NCOR2 NDST1 NEU1 NEU3 NFYB NIT2 NME1 NME3 NME4 NME6 NME7 NMNAT2 NMNAT3 NNT NRF1 NT5C NT5C2 NT5M NUDT12 NUP153 NUP210 NUP214 NUP42 NUP88 NUP93 OAT OAZ2 OCRL ODC1 OSBP OXCT1 P4HA1 PABPC1 PAFAH1B1 PAFAH1B2 PAFAH1B3 PAICS PANK2 PANK3 PARN PAX6 PCCA PCYT1A PDE1C PDE3B PDE4B PDE4D PDE7A PDE9A PDHB PDHX PDK1 PDP1 PDPR PDXK PFDN1 PFDN2 PFDN5 PFKL PFKM PGAM1 PGAP1 PGLS PGM2L1 PGM3 PGP PGS1 PHGDH PHKA2 PHKB PHKG2 PHPT1 PI4K2A PI4KA PI4KB PIGF PIGG PIGL PIGM PIGN PIGO PIGP PIGQ PIGS PIGT PIGW PIK3C2A PIK3C3 PIK3CA PIK3CB PIK3R1 PIK3R2 PIK3R3 PIK3R4 PIKFYVE PIP4K2A PIP4K2B PIP5K1A PIP5K1C PISD PITPNB PLA2G12A PLCB1 PLCB4 PLCG1 PLD3 PMM2 PMPCA PMPCB PMVK PNPLA2 PNPLA8 PNPT1 POLA1 POLA2 POLD1 POLD2 POLD3 POLE2 POLE3 POLE4 POLR1A POLR1B POLR1C POLR2A POLR2B POLR2C POLR2G POLR2I POLR2J POLR3A POLR3D POLR3GL POLR3H POLR3K POM121 PPAT PPM1L PPOX PPP1CA PPP2R1A PPP2R1B PPP2R2A PRDX6 PRIM1 PRKAA1 PRKAA2 PRKAB1 PRKAB2 PRKACB PRKAG2 PRKAR1A PRKAR2A PRKCA PRKCSH PRPS1 PRPS2 PSAP PSAT1 PSMA2 PSMA6 PSMA7 PSMB2 PSMB3 PSMB5 PSMB6 PSMB7 PSMC3 PSMC5 PSMC6 PSMD11 PSMD14 PSMD3 PSMD5 PSME4 PTDSS2 PTEN PTGES2 PYCR2 PYGB RANBP2 RAP1A RAP1B RDH10 RDH11 RNPS1 RORA RPL18A RPL23A RPL27 RPL35 RPL36A RPL4 RPL8 RPLP0 RPLP1 RPLP2 RPN2 RPS10 RPS15 RPS17 RPS19 RPS2 RPS3 RPS5 RPS6 RPS8 RPSA RRM1 RRM2 RRM2B RXRA SACM1L SAMM50 SAR1B SAT1 SAT2 SC5D SDC2 SDC3 SDHC SEC23A SEC24B SEC24C SEC24D SEC31A SEC61A2 SEC61G SEH1L SEMA6D SEPHS1 SEPHS2 SGMS1 SGPL1 SIN3A SIN3B SLC16A1 SLC16A4 SLC19A1 SLC23A2 SLC25A1 SLC25A10 SLC25A11 SLC25A12 SLC25A13 SLC25A16 SLC25A32 SLC25A5 SLC2A1 SLC44A1 SLC44A2 SLC6A8 SMARCD3 SMG1 SMG5 SMG6 SMG7 SMG9 SMN1 SMPD1 SMPD4 SMS SNAP25 SNRPB SNRPD1 SNRPD2 SNRPD3 SNRPE SNRPF SNRPG SPCS2 SPHK2 SPTLC1 SPTLC2 SREBF1 SREBF2 SRM SRP19 SRP54 SRP9 SRR SSR1 ST3GAL1 ST3GAL2 ST3GAL3 ST3GAL6 ST6GAL1 ST8SIA3 STK11 STT3A STX1A STXBP1 SUCLA2 SULT1A1 SUMF2 SYNJ1 TALDO1 TBCB TBCC TBCD TBCE TBL1X TBL1XR1 TEAD1 TIAM2 TIMM10 TIMM10B TIMM22 TIMM23B TIMM44 TK1 TK2 TM7SF2 TNPO1 TOMM5 TPI1 TPR TRAM1 TRMT11 TUBA1B TUBB4B TUBB6 TXN TXNRD2 TYMP TYMS UCK1 UCKL1 UGCG UGGT1 UGGT2 UGP2 UPF2 UPF3A UPF3B UROS USP11 VAMP2 VAPA VBP1 VCAN VDAC1 VKORC1 WARS1 WDR77 XPO1 XRN1 YWHAZ ZFP36 ZFP36L1

Column: 12967_2023_4211_MOESM7_ESM.xlsx-RMB_metab_UMAP_DEG-Cluster_8
Genes (847): AAAS AACS AADAT AASS ABCA1 ABCC5 ABCC8 ABHD5 ACAA2 ACACA ACAD8 ACADM ACADVL ACAT1 ACAT2 ACER3 ACLY ACO1 ACO2 ACOT8 ACOX1 ACSL3 ACSL6 ACYP1 ADCY1 ADCY3 ADCY6 ADCY9 ADH5 ADK ADSL ADSS2 AGK AGPAT1 AGPAT3 AGPAT4 AGPAT5 AGPS AGRN AHCY AHCYL1 AK2 AK3 AKR1A1 AKR1B1 AKT1 ALAD ALDH1A3 ALDH3A2 ALDH6A1 ALDH7A1 ALG10B ALG5 ALG6 ALG8 ALG9 AMD1 AMDHD2 APOE APRT ARF1 ARF3 ARFGEF2 ARSG ASAH1 ASNS ASS1 ATIC AUH B3GALT6 B3GAT1 B3GAT3 B4GALT2 B4GALT5 B4GALT6 BCAT1 BCS1L BLVRB BMP1 BPNT1 C1GALT1 CACNA1A CACNB3 CAD CANT1 CASC3 CCNC CCT2 CCT4 CCT5 CCT6A CDK19 CDK8 CDS2 CEPT1 CERK CERS2 CERS5 CERS6 CERT1 CES2 CHDH CHKA CHKB CHPT1 CHRM3 CHST12 CHSY1 CKB CLOCK CMAS CMPK1 CNDP2 CNOT10 CNOT2 CNOT3 CNOT4 CNOT6 CNOT8 COASY COMT COX15 COX17 CPT1C CREBBP CRLS1 CROT CS CSAD CSGALNACT2 CSNK1G2 CTNNB1 CTPS1 CTSA D2HGDH DAD1 DBT DCK DCP1A DCP2 DDX20 DDX6 DEGS1 DGAT1 DGKB DGKD DGKE DGKG DGKH DGKI DGKZ DHFR DHPS DIS3 DLAT DLD DLST DMGDH DNMT1 DNMT3A DPM2 DPM3 DSE DTYMK DUT EBP ECHS1 EDEM3 EEF1A1 EEF1B2 EEF1D EEF1G EEF2 EIF1AX EIF2B1 EIF2B2 EIF2B3 EIF2B4 EIF2B5 EIF2S3 EIF3A EIF3B EIF3C EIF3E EIF3H EIF3I EIF3K EIF4A1 EIF4A2 EIF4A3 EIF4B EIF4E EIF4G1 EIF4H EIF5 EIF5B ELAVL1 ELOVL2 ELOVL5 ENO2 ENOPH1 ENTPD4 EP300 EPRS1 ETF1 ETNK1 EXOSC1 EXOSC2 EXOSC3 EXOSC6 EXOSC8 EXOSC9 EXT1 FADS1 FADS2 FAR1 FASN FAU FBXL3 FBXL5 FBXW2 FBXW4 FBXW5 FBXW7 FDFT1 FDPS FH FHIT FKBP9 FLAD1 FPGS FTH1 FUT8 GALE GALK2 GALNT1 GALNT11 GALNT2 GALNT7 GANAB GAPDH GART GBA1 GBA2 GCDH GCLC GEMIN2 GEMIN5 GEMIN6 GFPT1 GGCT GGCX GGPS1 GGT7 GK GLCE GLO1 GLS GLUD1 GMPR2 GMPS GNA11 GNAI1 GNAI2 GNAQ GNB5 GNE GNG4 GNG5 GNPAT GNPDA1 GNPDA2 GOT2 GPAA1 GPC1 GPC2 GPCPD1 GPD2 GPHN GPI GPT2 GRHL1 GRHPR GSR GSS GSTA4 GSTO1 GSTP1 GSTZ1 GUCY1A2 GUK1 GUSB GXYLT1 HADH HAGH HDAC3 HEMK1 HEXA HEXB HIBCH HIF1A HK2 HMGCR HMGCS1 HNRNPD HPRT1 HS2ST1 HS6ST1 HSD17B10 HSD17B12 HSD17B4 HSD17B7 HSPA1B HSPA9 HSPD1 HYI IDH2 IDH3A IDI1 IDS IMPDH1 IMPDH2 INPP4A INPP5E IQGAP1 ISYNA1 ITPA IVD KCNB1 KCNC2 KDSR KHSRP KIF13A L2HGDH LAP3 LBR LDHB LDLR LGMN LMAN1 LONP2 LPCAT1 LPCAT4 LPGAT1 LPIN1 LPIN2 LSM1 LSM5 LSS LTA4H LYPLA1 MAN1A2 MAN1B1 MAN2A1 MAPDA MAPK11 MAPK14 MAPKAPK2 MAT2A MAT2B MBOAT2 MCCC2 MDH2 ME2 ME3 MED1 MED12 MED13L MED14 MED15 MED16 MED17 MED19 MED22 MED23 MED24 MED25 MED27 MED4 MED6 MED9 METTL2B METTL6 MGAT4A MGAT4B MGAT5 MIF MLEC MLX MLYCD MMAB MMUT MOCS2 MOGS MPST MRI1 MSMO1 MTAP MTHFD1 MTHFD2 MTHFD2L MTHFR MTMR1 MTMR3 MTMR4 MTMR6 MTOR MTR MTX2 MVD MVK NADK NAGK NAMPT NCBP1 NCOA1 NCOA2 NCOA6 NCOR1 NCOR2 NDST3 NEU1 NFYB NIT2 NME2 NME3 NME4 NME6 NMNAT2 NNT NOP56 NPR2 NT5C NT5C2 NT5C3A NT5M NUDT2 NUDT5 NUP107 NUP133 NUP153 NUP155 NUP188 NUP205 NUP210 NUP214 NUP35 NUP37 NUP42 NUP43 NUP50 NUP54 NUP62 NUP85 NUP88 NUP93 OAZ1 OCRL OGDH OSBP OXCT1 P4HB PAFAH1B1 PAFAH1B2 PAICS PANK2 PANK3 PAPSS1 PARN PATL1 PAX6 PCBD1 PCCA PCCB PCYT1A PDE1C PDE3B PDE4D PDE5A PDE7A PDE8A PDE9A PDHA1 PDHB PDHX PDK1 PDPR PDXK PEMT PFAS PFDN1 PFDN4 PFDN5 PFKL PGAP1 PGLS PGM2L1 PGM3 PGP PGS1 PHAX PHGDH PHKA2 PHKB PHKG2 PHYH PI4KA PI4KB PIGC PIGF PIGG PIGL PIGM PIGN PIGO PIGQ PIGS PIGT PIGX PIK3C2A PIK3C3 PIK3CA PIK3CB PIK3R3 PIK3R4 PIKFYVE PIP4K2B PIP5K1A PIP5K1C PISD PITPNB PLA2G12A PLAUR PLCB1 PLCB4 PLCE1 PLCG1 PLD3 PMM1 PMM2 PMPCA PMPCB PNPLA2 PNPLA8 PNPT1 POLA1 POLA2 POLD1 POLD2 POLD3 POLE POLE2 POLE3 POLE4 POLR1A POLR1C POLR1D POLR1E POLR2A POLR2B POLR2D POLR2E POLR2F POLR2G POLR2H POLR2I POLR2L POLR3A POLR3F POLR3GL POLR3H POM121 PPAT PPM1L PPOX PPP1CB PPP1CC PPP2CA PPP2R1A PPP2R1B PPP2R2A PPP2R5D PREB PRIM1 PRIM2 PRKAA1 PRKAA2 PRKAB2 PRKACA PRKAG2 PRKAR2A PRKCA PRKCSH PSAP PSMA1 PSMA3 PSMA6 PSMB1 PSMB3 PSMC6 PSMD1 PSMD11 PSMD12 PSMD13 PSMD14 PSMD2 PSMD3 PSMD5 PSME1 PSME2 PSME4 PSMF1 PTDSS2 PTEN PYCR2 QDPR RAE1 RANBP2 RAP1B RDH11 RNPS1 RPE RPIA RPL10 RPL10A RPL11 RPL12 RPL13 RPL13A RPL14 RPL15 RPL17 RPL18 RPL18A RPL19 RPL21 RPL22 RPL23 RPL23A RPL24 RPL26 RPL27 RPL27A RPL28 RPL29 RPL3 RPL30 RPL31 RPL32 RPL34 RPL35 RPL35A RPL36 RPL36A RPL37 RPL37A RPL38 RPL39 RPL4 RPL41 RPL5 RPL6 RPL7 RPL7A RPL8 RPL9 RPLP0 RPLP1 RPLP2 RPN2 RPS10 RPS11 RPS12 RPS13 RPS14 RPS15 RPS15A RPS16 RPS17 RPS18 RPS19 RPS2 RPS20 RPS23 RPS24 RPS25 RPS26 RPS27 RPS27A RPS28 RPS29 RPS3 RPS3A RPS4X RPS5 RPS6 RPS7 RPS8 RPS9 RPSA RRM1 RRM2 SACM1L SAMM50 SAR1B SAT1 SDC2 SDHA SEC23A SEC24B SEC24C SEC31A SEC61A1 SEC61A2 SEC61B SEC61G SEH1L SEMA6D SEPHS1 SGPL1 SHMT1 SHMT2 SIN3A SIN3B SLC16A1 SLC16A4 SLC19A1 SLC23A2 SLC25A12 SLC25A13 SLC25A16 SLC25A5 SLC25A6 SLC37A4 SLC44A1 SLC44A2 SLC5A6 SLC6A8 SMARCD3 SMG1 SMG5 SMG6 SMG7 SMG9 SMN1 SMPD3 SMPD4 SNRPB SNRPD1 SNRPD2 SNRPD3 SNUPN SPCS3 SPHK2 SPTLC1 SPTLC2 SQLE SREBF1 SREBF2 SRM SRP14 SRP19 SRP54 SRP68 SRP72 SRP9 SSR1 SSR4 ST3GAL2 ST3GAL3 ST3GAL6 ST8SIA2 ST8SIA3 STK11 STT3A STX1A STXBP1 SUCLA2 SULT1A1 SULT1A3 SUMF2 SYNJ1 SYNJ2 TBCA TBCB TBCD TBCE TBL1X TBL1XR1 TCP1 TEAD1 TECR TGS1 TIAM2 TIMM10 TIMM10B TIMM13 TIMM22 TIMM23B TIMM44 TIMM50 TIMM8B TK1 TK2 TNPO1 TOMM20 TOMM22 TOMM40 TOMM5 TOMM7 TP53 TPR TRMT11 TUBA1B TUBB2A TUBB3 TUBB4B TUSC3 TXN TXNDC12 TXNRD1 TYMS UAP1 UBA52 UCK1 UCK2 UCKL1 UGDH UGGT1 UGGT2 UGP2 UMPS UPF2 UPF3A UPF3B UROS USP11 UXS1 VAPA VAPB VCAN WDR77 XPO1 XRN1 XRN2 ZFP36 ZFP36L1

Column: 12967_2023_4211_MOESM7_ESM.xlsx-RMB_metab_UMAP_DEG-Cluster_9
Genes (406): AACS AANAT ABCA1 ABCC8 ABCG1 ACER3 ACLY ACOX1 ACP1 ACP2 ACSL3 ACSL4 ACSL6 ACTB ACYP1 ACYP2 ADCY1 AGPAT3 AGPAT4 AGPAT5 AGT AK3 AMPD2 ANP32A APOE ARFGEF2 ARG2 ASAH1 B3GAT1 B3GAT3 B4GALT6 B4GALT7 BCAT1 BMAL1 BPGM C1GALT1 CA4 CACNA1A CACNB2 CALM2 CALM3 CANX CCT2 CCT4 CDIPT CDK19 CDO1 CDS2 CERT1 CES2 CHRM3 CHSY1 CKB CKMT1A CKMT1B CLOCK CMAS CNOT2 COMT COX17 CPT1A CREBBP CROT CSAD CTNNB1 CTPS1 DCPS DDC DECR1 DGKB DGKD DGKG DGKZ DGUOK DHFR DHPS DIS3 DMGDH DNAJC19 DNMT3A DPM3 DSE EBP ECHS1 ECI1 ECI2 EEF1D EIF3A EIF3K EIF4A1 EIF4G1 EIF5A EIF5B ELOVL4 ELOVL5 ENO2 EP300 EPHX2 ETNK1 ETNK2 EXOSC6 FADS2 FASN FAU GALNT10 GALNT13 GAPDH GBA2 GGT7 GLCE GLO1 GLUL GNAI1 GNAI2 GNAQ GNB1 GNB2 GNB3 GNB4 GNB5 GNG13 GNG2 GNG5 GNGT1 GNGT2 GOT1 GOT2 GPC1 GPC2 GPCPD1 GPX3 GPX4 GPX7 GRPEL1 GSTM3 GSTO1 GSTP1 GUCY2D GUK1 GYG1 HEXA HIBADH HIBCH HK1 HMGCL HNRNPD HPRT1 HS3ST3B1 HSPD1 IDH1 IDH2 IDS IMPDH1 INPP1 INPP4A IQGAP1 KCNB1 KDSR KIF13A KIFC3 LAP3 LBR LDHA LONP2 LPIN1 LRP2 LSM3 LSM5 LTC4S MAGOH MANEA MAOA MARCKS MAT2A MBOAT2 MCFD2 MDH1 ME2 MED13L MED17 MED27 MED29 MED6 MED7 MED8 MLYCD MOCS2 MPST MTHFD2 MTMR3 MTMR4 MTOR MTX2 NAGK NCOA1 NCOR1 NCOR2 NME1 NME4 NME7 NR1D1 NR2E3 NT5E NUDT12 NUDT2 NUP42 NUP93 ODC1 OXCT1 PABPC1 PAFAH1B1 PAFAH1B3 PAIP1 PANK3 PAX6 PCBD1 PCK2 PDE1C PDE3B PDE4D PDE6A PDE6B PDE6G PDE6H PDE7A PDE9A PDHA1 PDXK PEX11A PFDN5 PFDN6 PFKFB2 PFKM PFKP PGAM1 PGAP1 PGK1 PGM1 PGM2L1 PGP PHAX PHKB PIGH PIGK PIGP PIGS PIK3C2A PIK3C3 PIK3CA PIK3R1 PIK3R3 PIKFYVE PIP4K2C PKM PLA2G4C PLAAT3 PLCB1 PLCD3 PLCD4 PLCG1 PLD3 PMVK PNMT PNPLA3 PNPT1 POLE POLE4 POLR1D POLR2B POLR2C POLR2G POLR2I POLR2K POLR2L POLR3GL POM121 PPP1CC PRKAA2 PRKAG2 PRKAR1A PRKAR2B PRKCA PRPS1 PSMB1 PSMB3 PSMB6 PSMC1 PSMC2 PSMC3 PSMC4 PSMC5 PSMC6 PSMD10 PSMD11 PSMD14 PSME4 PSMF1 PTEN PYCR1 PYCR2 QDPR RDH11 RDH12 RDH8 RFK RNPS1 RORA RPL11 RPL13 RPL15 RPL17 RPL21 RPL22 RPL26 RPL3 RPL34 RPL36A RPL37 RPL37A RPL38 RPL39 RPL41 RPS11 RPS17 RPS2 RPS20 RPS25 RPS27A RPS4Y1 RPS7 RPS9 RRM2B SAR1B SAT1 SCP2 SDC2 SDC4 SDHB SEC11C SEC31A SEMA6D SEPHS2 SLC16A1 SLC23A2 SLC25A1 SLC25A11 SLC25A4 SLC25A5 SLC2A1 SLC44A2 SLC6A8 SMARCD3 SMG1 SMG6 SNAP25 SNRPG SORD SPCS1 SPHK2 SRP14 SRP9 SSR1 SSR2 ST6GAL1 ST8SIA2 SUCLA2 SYNJ1 TBCA TBCD TBL1XR1 TCP1 TEAD1 THTPA TIMM17B TIMM44 TIMM8B TIMM9 TNPO1 TOMM22 TOMM7 TPI1 TPMT TPR TUBA1A TUBA1C TUBA4A TUBB2A TUBB2B TUBB3 TUBB4B TUSC3 TYMS UAP1 UGP2 UPF2 UPF3A VAMP2 VBP1 VCAN VDAC1 VKORC1 XPO1 XRN1 YWHAZ ZFP36 ZFP36L1

Column: 12967_2023_4211_MOESM7_ESM.xlsx-RMB_metab_UMAP_DEG-Cluster_10
Genes (553): AADAT AASS ABCA1 ABCC5 ABHD5 ACAA1 ACAA2 ACACA ACAD8 ACADSB ACADVL ACAT1 ACAT2 ACLY ACO1 ACO2 ACOT8 ACOX1 ACP2 ACSL3 ACSL4 ACYP1 ACYP2 ADCY1 ADCY6 ADK AFMID AGK AGL AGPAT3 AGPAT5 AHCYL1 AK1 AKR1B1 AKR1C1 AKR1C2 AKT1 ALAD ALDH2 ALDH5A1 ALDH9A1 ALG13 ALG14 AMDHD2 ANP32A APOE APRT ARF3 ARFGEF2 ARSA ASAH1 AUH B3GAT1 B3GAT3 B4GALT3 B4GALT4 B4GALT6 BDH2 BLVRB CA4 CA5B CAD CALM2 CALM3 CANT1 CANX CASC3 CAT CAV1 CBR3 CCT2 CCT4 CCT5 CCT6A CCT7 CCT8 CDIPT CDK19 CDO1 CDS2 CEPT1 CERK CERS4 CERS5 CERS6 CERT1 CES2 CHKB CHPF2 CHPT1 CHRM3 CHST12 CHST14 CLOCK CNDP2 CNOT10 CNOT12 CNOT2 CNOT4 COASY COMT COQ2 COX15 CRAT CROT CS CSAD CSGALNACT2 CTSA CYC1 D2HGDH DBT DCP1B DCP2 DCT DECR1 DGAT1 DGKB DGKD DGKE DGKG DGKH DGKZ DHPS DIS3 DLST DNMT1 DNMT3A DNMT3B DPYD DSE DTYMK EBP ECI1 ECI2 EDEM3 EEF1B2 EIF2B1 EIF2B4 EIF2B5 EIF2S3 EIF3B EIF3C EIF4A1 EIF4A2 EIF4B EIF4E EIF5A EIF5B ELOVL5 ENO1 ENO2 ENTPD4 EP300 EPHX1 ESRRA ETF1 ETNK1 EXOSC1 EXOSC5 EXOSC6 EXOSC8 FBXW4 FBXW5 FBXW7 FDFT1 FH FHIT FLAD1 GAA GALC GALE GALK2 GALNT11 GALNT2 GALNT7 GAPDH GART GBA2 GCDH GCLC GEMIN2 GFPT1 GFPT2 GGCX GGT7 GLB1 GLO1 GLRX GLUD1 GNAI1 GNAI2 GNAO1 GNB3 GNB5 GNG4 GNG5 GNPAT GNS GOT1 GPC1 GPC2 GPC3 GPC6 GPCPD1 GPHN GPI GPT2 GPX4 GPX7 GSTK1 GUCY1A2 GUK1 HEMK1 HEXA HEXB HIBCH HMGCL HMGCR HMGCS1 HMMR HMOX2 HNRNPD HSD17B10 HSD17B12 HSD17B7 HSPA8 HSPA9 HYI IDH2 IDS IMPDH1 INHBB INPP4A INPP5K IQGAP1 KCNB1 KCNC2 KDSR L2HGDH LBR LDHA LDHB LDLR LGMN LONP2 LPCAT1 LPCAT3 LPIN1 LPIN2 LSM3 LSM4 LSM5 LSM6 LSS LTC4S LYPLA2 MAGOH MAN1B1 MAN2A1 MAPDA MAPK11 MAPK14 MARCKS MAT2A MBOAT2 MCCC1 MCCC2 MCEE MDH1 ME2 ME3 MED1 MED10 MED11 MED13L MED14 MED15 MED16 MED22 MED23 MED24 MED25 MED30 MED6 MED7 MED8 METTL2B METTL6 MGAT1 MGAT2 MGAT4A MGAT5 MGST2 MIF MLX MLYCD MMUT MOCS2 MOGS MPST MRI1 MTAP MTHFD1 MTHFD2L MTHFR MTMR1 MTMR3 MTMR4 MTOR MTR NADSYN1 NAGK NAMPT NANS NCBP1 NCOA2 NCOA3 NCOR2 NEU1 NFYA NFYB NME3 NMNAT3 NNT NOP56 NT5C NT5C2 NUDT9 NUP153 NUP210 NUP214 NUP35 NUP37 NUP42 NUP50 NUP62 NUP85 NUP93 OAZ2 ODC1 OGDH P4HA1 P4HB PAFAH1B3 PAIP1 PANK2 PARN PCYT1A PDE1A PDE1C PDE4B PDE4D PDE6D PDE7A PDHX PDK1 PDPR PFDN2 PFDN4 PFDN5 PFKL PFKM PGAP1 PGM2L1 PGM3 PHGDH PHKA2 PHKB PI4KA PI4KB PIGG PIGH PIGK PIGL PIGQ PIGS PIK3C3 PIK3R1 PIK3R3 PIK3R4 PIKFYVE PISD PKM PLCB1 PLCG1 PLD3 PMM2 PMPCA PMPCB PMVK POLA1 POLD3 POLR1A POLR1C POLR3A PPCS PPM1L PPP1CC PPP2R1B PPP2R5D PRDX6 PRKAA1 PRKAA2 PRKACA PRKACB PRKAG2 PRKAR2B PRKCA PRMT5 PRPS1 PSAP PSAT1 PSMA2 PSMA4 PSMA6 PSMA7 PSMB2 PSMB3 PSMB6 PSMB7 PSMC1 PSMC3 PSMC6 PSMD10 PSMD14 PSMD3 PSMD4 PSMD5 PSMD8 PSME2 PSME4 PTDSS2 PYCR1 RANBP2 RAP1A RAP1B RBM8A RDH10 RFK RNPS1 RORA RPE RPL41 RPLP0 RPN2 RPS7 RRM1 RRM2 RRM2B RXRA SACM1L SAR1B SAT1 SAT2 SDC2 SDC3 SDHC SEC24C SEC24D SEMA6D SEPHS1 SEPHS2 SGMS1 SIN3B SLC23A2 SLC25A12 SLC25A13 SLC25A16 SLC2A3 SLC44A1 SLC46A1 SLC6A8 SMARCD3 SMG1 SMG6 SMG7 SMN1 SMS SNAP25 SNRPB SNRPD1 SNRPE SNRPF SNRPG SNUPN SORD SPCS1 SPTLC1 SPTLC2 SQLE SREBF1 SRP14 SRP54 SRP9 SRPRB SSR2 ST3GAL1 ST6GAL1 ST8SIA3 STARD4 STX1A STXBP1 SULT1A1 SYNJ1 SYNJ2 TBCE TCP1 TEAD1 TEAD2 TECR TIMM10 TIMM22 TIMM23B TIMM44 TIMM8A TIMM9 TK1 TM7SF2 TMLHE TOMM7 TRDMT1 TRMT11 TUBA1A TUBA1B TUBA1C TUBB2A TUBB2B TUBB3 TUBB4B TUBB6 TXN TXNDC12 TXNRD2 TYMS UAP1 UCK1 UGCG UGGT1 UMPS UPF2 UROS VAMP2 VAPB VBP1 VCAN VKORC1 WARS1 WDR77 XPO1 XRN1 ZFP36 ZFP36L1

Column: 12967_2023_4211_MOESM7_ESM.xlsx-RMB_metab_UMAP_DEG-Cluster_11
Genes (725): AAAS AASDHPPT ABCA1 ABCC8 ACAA1 ACAA2 ACACA ACAD8 ACAT2 ACLY ACO2 ACSL3 ADCY1 ADCY6 ADCY7 ADH5 ADK ADO ADSL ADSS2 AGL AGPAT1 AGPAT3 AGPAT5 AGPS AK1 AK3 AKR1B1 AKT1 ALDH2 ALDH6A1 ALDH7A1 ALDH9A1 ALDOA ALG13 ALG5 ALG8 AMD1 AP3M1 APOE APRT ARF1 ARFGEF2 ASAH1 ASS1 ATIC AZIN1 B3GALT6 B3GAT1 B3GAT3 B4GALT2 B4GALT3 B4GALT5 B4GALT6 BCAT1 BLVRB BPGM BSG C1GALT1 CA4 CACNA1A CALM2 CALR CBR1 CCNC CCT2 CCT3 CCT5 CCT6A CCT7 CD44 CDK19 CDO1 CDS2 CEPT1 CERK CERS2 CERS6 CERT1 CES2 CHPT1 CHRM3 CHST12 CKB CLNS1A CMAS CNDP2 CNOT10 CNOT2 CNOT3 CNOT4 CNOT8 COMT CREBBP CS CSAD CSGALNACT2 CSNK1G2 CTNNB1 CTSA CYC1 DBT DCK DCP1A DCP2 DDOST DDX20 DDX6 DECR1 DEGS1 DGAT1 DGKA DGKB DGKD DGKE DGKG DGKH DGKZ DHFR DHPS DIS3 DLD DLST DNAJC19 DNMT1 DNMT3A DPM2 DPM3 DPYD EBP ECHS1 ECI1 EDEM3 EEF1A1 EEF1D EEF1G EEF2 EIF2B1 EIF2B3 EIF2B4 EIF2B5 EIF2S2 EIF2S3 EIF3A EIF3E EIF3I EIF3J EIF4A1 EIF4A2 EIF4B EIF4E EIF4EBP1 EIF4G1 EIF5 EIF5A ELAVL1 ELOVL2 ELOVL5 ENO2 ENTPD4 EP300 EPRS1 ESRRA ETF1 ETHE1 ETNK1 EXOSC1 EXOSC2 EXOSC5 EXOSC6 EXOSC7 EXOSC8 EXOSC9 FADS1 FADS2 FAR1 FASN FBXL3 FBXL5 FBXW2 FBXW4 FBXW5 FBXW7 FDPS FH FHIT FLAD1 FTH1 GAA GALK2 GALNT10 GALNT11 GALNT2 GANAB GAPDH GART GATM GCDH GCLC GEMIN6 GFPT1 GFPT2 GFUS GGCX GLCE GLIPR1 GLO1 GLS GLUD1 GLUL GMPR2 GMPS GNA11 GNAI1 GNAI2 GNAO1 GNAS GNB1 GNB2 GNB3 GNB5 GNG2 GNG4 GNG5 GNPAT GNPDA1 GNPDA2 GOT2 GPC1 GPC2 GPC6 GPCPD1 GPD2 GPHN GPI GPX4 GRPEL1 GSPT2 GSS GSTA4 GSTK1 GSTP1 GUSB GXYLT1 HADHB HAGH HDAC3 HEMK1 HEXA HEXB HIBCH HIF1A HK1 HK2 HMGCR HMGCS1 HMOX2 HNRNPD HS6ST1 HSD17B10 HSD17B12 HSPA1B HSPA8 HSPA9 HSPB1 HYAL2 HYI IDH2 IDI1 IDS IMPDH2 INHBB INPP4A INPP4B IQGAP1 ITPA ITPK1 ITPR2 IVD KCNB1 KDSR LAP3 LBR LDLRAP1 LGMN LMAN1 LONP2 LPCAT1 LPGAT1 LPIN1 LPIN2 LSM1 LSM2 LSM3 LSM4 LSM5 LSM6 LTA4H LYPLA1 LYPLA2 MAN1A2 MAN1B1 MAPK14 MAPKAPK2 MARCKS MAT2A MAT2B MBOAT2 MCCC2 MCFD2 MCTS1 ME2 MED1 MED10 MED11 MED14 MED15 MED17 MED21 MED24 MED25 MED27 MED29 MED31 MED4 MED6 MED8 METTL2B MGAT1 MGAT4A MGAT4B MGAT5 MGLL MGST2 MIF MLX MMAB MPI MPST MRI1 MSMO1 MTAP MTHFR MTMR14 MTMR4 MTOR MTR MTX2 NADK NAGK NAMPT NCBP1 NCBP2 NCOA1 NCOA2 NCOA3 NCOA6 NCOR1 NCOR2 NEU1 NFYB NIT2 NME1 NME3 NME4 NNT NT5C NT5C3A NUDT5 NUDT9 NUP107 NUP133 NUP153 NUP188 NUP205 NUP210 NUP214 NUP37 NUP42 NUP43 NUP50 NUP54 NUP62 NUP85 NUP88 NUP93 ODC1 OGDH OSBP OXCT1 PABPC1 PAFAH1B1 PAFAH1B2 PAFAH1B3 PAICS PAIP1 PANK2 PAPSS1 PAX6 PCBD1 PCCB PCYT1A PDE1C PDE3B PDE4B PDE7A PDE9A PDHA1 PDHB PDIA3 PDK2 PDPR PDXK PEMT PFDN2 PFDN4 PFDN5 PFDN6 PFKL PFKM PGAM1 PGAP1 PGD PGK1 PGM1 PGM3 PHAX PHKB PHPT1 PI4KA PI4KB PIGG PIGM PIGN PIGT PIGX PIK3C2A PIK3CA PIK3CD PIK3R1 PIK3R3 PIKFYVE PIP4K2A PIP4K2B PIP5K1A PISD PITPNB PKM PLA2G12A PLCG1 PLD3 PMPCA PMPCB PMVK PNPLA2 PNPLA8 PNPT1 POLE POLR1A POLR1C POLR1D POLR1E POLR1H POLR2A POLR2B POLR2D POLR2F POLR2I POLR2J POLR2K POLR2L POLR3A POLR3D POLR3F POLR3GL POLR3H PPAT PPCS PPM1L PPP1CA PPP1CB PPP1CC PPP2CB PPP2R2A PREB PRIM2 PRKAA1 PRKAB2 PRKACB PRKAG2 PRKAR1A PRKAR2A PRKAR2B PRKCA PRKCSH PRMT5 PSAP PSMA1 PSMA2 PSMA3 PSMA6 PSMB2 PSMB3 PSMB5 PSMB6 PSMB7 PSMB8 PSMB9 PSMC2 PSMC5 PSMC6 PSMD10 PSMD13 PSMD14 PSMD3 PSMD6 PSMD7 PSME1 PSME2 PSME4 PSMF1 PTEN PTGES2 PYCR2 QDPR RAE1 RANBP2 RAP1A RAP1B RBM8A RFK RNPS1 RORA RPE RPL10 RPL10A RPL11 RPL12 RPL14 RPL15 RPL17 RPL18 RPL18A RPL19 RPL21 RPL22 RPL23 RPL23A RPL24 RPL26 RPL26L1 RPL27 RPL27A RPL28 RPL29 RPL3 RPL30 RPL31 RPL32 RPL34 RPL35A RPL36A RPL37 RPL37A RPL38 RPL39 RPL41 RPL5 RPL6 RPL7 RPL7A RPL8 RPL9 RPN1 RPS10 RPS11 RPS12 RPS13 RPS14 RPS15 RPS15A RPS16 RPS18 RPS20 RPS21 RPS23 RPS24 RPS28 RPS3A RPS4X RPS5 RPS6 RPS7 RPS8 RPS9 RRM1 SACM1L SAMM50 SAR1B SAT1 SCP2 SDC2 SDHA SDHB SDHC SDHD SEC11A SEC23A SEC24B SEC24C SEC61B SEC61G SEMA6D SEPHS2 SGPL1 SIN3A SIN3B SLC16A1 SLC23A2 SLC25A13 SLC25A4 SLC25A5 SLC25A6 SLC2A3 SLC44A1 SLC44A2 SLC6A8 SMARCD3 SMG1 SMG6 SMG7 SMS SNAP25 SNRPD1 SNRPD2 SNRPE SNRPF SNRPG SNUPN SPCS1 SPCS3 SPHK2 SPTLC1 SQLE SRM SRP14 SRP54 SRP72 SRP9 SRPRB SSR2 SSR3 ST3GAL1 ST3GAL2 ST6GAL1 ST8SIA2 ST8SIA3 STK11 STT3A STX1A STXBP1 SUCLA2 SUCLG1 SUMF2 SYNJ1 TALDO1 TBCA TBCC TBCD TBCE TBL1XR1 TEAD1 TECR TGS1 TIMM10 TIMM10B TIMM13 TIMM17B TIMM22 TIMM8B TIMM9 TK2 TKT TM7SF2 TOMM22 TOMM40 TOMM7 TPI1 TPR TRAM1 TRMT11 TUBA1A TUBA4A TUBB2A TUBB2B TUBB3 TUSC3 TXN TXNDC12 TYMS UBA52 UCK1 UGCG UGGT1 UGGT2 UGP2 UMPS UPF2 UPF3A UPF3B UROS USP11 VAMP2 VAPA VAPB VBP1 VCAN VDAC1 VKORC1 XPO1 XRN1 YWHAB YWHAZ ZFP36 ZFP36L1

Column: 12967_2023_4211_MOESM7_ESM.xlsx-RMB_metab_UMAP_DEG-Cluster_12
Genes (506): AASDHPPT ABAT ABCC8 ACAA2 ACADM ACAT1 ACAT2 ACSL3 ACSL4 ACTB ACYP2 ADCY1 ADCY5 ADI1 AK5 AKR1A1 AKT1 ALDH1A3 ALDH6A1 ALDH7A1 ALDOC ALG8 AMD1 APOE APRT ARF1 ARF3 ASS1 B3GAT1 B3GAT2 B4GALT3 B4GALT6 BCAN BCAT1 BLVRA BSG CA2 CA4 CACNA1A CAD CALM1 CALM2 CALM3 CALR CANX CASC3 CAV1 CBR1 CCNC CCT2 CCT3 CCT5 CCT8 CEPT1 CERK CERS2 CERS5 CERS6 CHDH CHRM3 CHST11 CHST12 CHST2 CLOCK CMPK1 CNDP1 CNOT2 CNOT3 CNOT4 CNOT6 CNOT7 COASY COMT COX17 CREBBP CSNK1G2 CSPG4 CTNNB1 CTPS1 DAD1 DCP1A DCP2 DDX6 DECR1 DEGS1 DGKB DGKE DGKG DHCR24 DHCR7 DHPS DIS3 DNMT1 DNMT3A DPM3 DSE DTYMK DUT ECI2 EEF1D EEF1G EIF1AX EIF2B1 EIF2S1 EIF2S2 EIF3B EIF3I EIF3J EIF3K EIF4A1 EIF4E EIF4EBP1 EIF4H EIF5 EIF5A ELAVL1 ELOVL1 ELOVL2 ELOVL5 ENO2 ENOPH1 ENPP2 EP300 ETHE1 ETNK1 EXOSC3 EXOSC5 EXOSC6 EXOSC7 EXOSC9 FADS1 FADS2 FBXL5 FBXW2 FBXW7 FDFT1 FDPS FTH1 GAL3ST1 GALK2 GAMT GANAB GAPDH GATM GBA2 GFPT2 GGCX GLCE GLO1 GLUD1 GLUL GNAI2 GNAQ GNAS GNB2 GNB3 GNB5 GNG12 GNG4 GNG7 GPAA1 GPC2 GPC6 GPD1 GPD1L GPI GPX4 GRHPR GSTO1 GSTP1 GUK1 GUSB GXYLT1 HADHA HADHB HAGH HAGHL HDAC3 HEMK1 HEXA HNMT HPRT1 HSD17B10 HSD17B12 HSD17B4 HSPA8 HSPB1 HSPD1 IDH2 IDH3B IDI1 IDS IMPDH1 IMPDH2 INPP4A IQGAP1 ISYNA1 ITPK1 ITPKB ITPR2 KDSR KHSRP LBR LDHA LDHB LONP2 LPCAT1 LPGAT1 LPIN1 LSM1 LSM3 LSM4 LSM5 LSM6 LTA4H LTC4S LYPLA1 MAGOH MAN1A2 MAN1B1 MAPK14 MAT2A MAT2B MCTS1 MDH1 MDH2 ME1 MED13L MED17 MED19 MED23 MED24 MED30 MED6 METTL2B MGAT1 MGAT4A MGAT5 MGLL MGST3 MIF MLEC MLX MOCS2 MPST MSMO1 MTMR14 MTMR3 MTMR4 NAGK NAMPT NCAN NCOR1 NCOR2 NEU4 NME3 NME4 NME7 NNT NT5C NT5C3A NT5E NUP107 NUP214 NUP42 NUP43 NUP50 NUP62 NUP85 NUP93 OAT ODC1 P4HB PAFAH1B2 PAFAH1B3 PAIP1 PANK3 PAPSS1 PAX6 PCBD1 PCCA PDE3B PDE4B PDE4D PDE7A PDE9A PDHA1 PDPR PFDN2 PFDN4 PFDN6 PGAM1 PGAP1 PGM2L1 PGP PHGDH PHKB PHPT1 PI4KA PIGF PIGM PIK3R1 PIK3R3 PIP4K2A PIP5K1A PKM PLAAT3 PLCG1 PMPCB PMVK POLD2 POLD3 POLE POLR1C POLR2B POLR2C POLR2F POLR2G POLR2I POLR2J POLR2K POLR2L POLR3A POLR3D PPAT PPM1L PPP1CA PPP1CC PPP2CA PPP2CB PPP2R2A PRDX6 PRKACB PRKAG2 PRKAR2A PRKAR2B PRKCA PRKCSH PSAP PSAT1 PSMA1 PSMA5 PSMA6 PSMB1 PSMB2 PSMB3 PSMB4 PSMB6 PSMB7 PSMB8 PSMC2 PSMC3 PSMC4 PSMC5 PSMC6 PSMD11 PSMD12 PSMD2 PSMD3 PSME1 PSME4 PTEN PTGDS QDPR RAE1 RANBP2 RDH11 RFK RNPS1 RPL10 RPL11 RPL13 RPL15 RPL17 RPL18A RPL22 RPL23 RPL26L1 RPL27 RPL27A RPL30 RPL34 RPL36 RPL36A RPL37 RPL37A RPL38 RPL39 RPL5 RPL7A RPL8 RPL9 RPLP0 RPLP2 RPN1 RPS11 RPS13 RPS15A RPS16 RPS17 RPS21 RPS24 RPS27 RPS28 RPS29 RPS3A RPS5 RPS7 RPS8 RPSA RRM1 RXRA SAT2 SC5D SCP2 SDC2 SDC3 SDHC SDHD SEC11C SEC23A SEC31A SEC61B SEC61G SEMA6D SHMT2 SIN3A SLC16A1 SLC16A4 SLC25A4 SLC25A5 SLC25A6 SLC44A1 SLC6A8 SMARCD3 SMG1 SMG7 SMS SNAP25 SNRPB SNRPD3 SNRPG SPCS1 SPCS2 SQLE SRP14 SRP19 SRP54 SRP68 SSR1 SSR3 ST3GAL1 ST3GAL3 ST8SIA2 ST8SIA3 STX1A STXBP1 SUMF2 SYNJ2 TALDO1 TBCB TBCD TBCE TBL1XR1 TECR TIMM13 TIMM17A TIMM44 TIMM8B TKT TM7SF2 TNFRSF21 TNPO1 TOMM20 TOMM40 TOMM5 TOMM7 TPR TRMT11 TUBA1B TUBA1C TUBB2A TUBB2B TUBB3 TUBB4A TUBB4B TUSC3 TXN TYMS UAP1 UGCG UGT8 UPF2 UPF3A UPF3B VAMP2 VAPA VAPB VBP1 VCAN VDAC1 XPO1 XRN1 XRN2 YWHAB YWHAZ

Column: 12967_2023_4211_MOESM7_ESM.xlsx-RMB_metab_UMAP_DEG-Cluster_13
Genes (684): AACS AASDHPPT ABCC5 ABCC8 ABHD5 ACACA ACADM ACADS ACADVL ACAT1 ACAT2 ACER3 ACLY ACO1 ACOX1 ACP1 ACP3 ACP5 ACSL1 ACSL3 ACSL4 ACTB ACYP1 ADCY1 ADCY6 ADCY7 ADH5 ADSS2 AGL AGPAT2 AGPAT5 AHCYL1 AK1 AK2 AK3 AKR1A1 AKR1B1 AKT1 ALDH1A1 ALDH2 ALDH3B1 ALDH7A1 ALG8 ALOX15B ALOX5 AMD1 AMPD2 ANP32A ANPEP APOE APRT ARF1 ASAH1 ASNS ASS1 B3GAT1 B3GNT2 B3GNT5 B3GNT8 B4GALT1 B4GALT2 B4GALT6 BCAT1 BLVRB BPGM BSG BST1 C1GALT1 CA4 CACNA1A CAD CALM1 CALM3 CALR CANX CASC3 CAT CCNC CCT2 CCT3 CCT4 CCT5 CCT6A CCT7 CCT8 CD36 CD44 CDA CDK8 CDO1 CEPT1 CERK CERS5 CERT1 CES1 CHPT1 CHRM3 CHST11 CHST12 CHST15 CKB CLNS1A CLOCK CMPK1 CNOT2 CNOT4 CNOT6 CNOT7 COMT COQ2 COX17 CPT1A CPT2 CREBBP CROT CSAD CSGALNACT2 CSNK1G2 CTNNB1 CTPS1 CTSA CYC1 DAD1 DCP2 DDX6 DEGS1 DGKA DGKB DGKE DHFR DHPS DHRS4L2 DNAJC19 DNMT1 DNMT3A DPYD DSE DTYMK DUT ECI1 ECI2 EDEM1 EDEM2 EEF1D EIF1AX EIF2B2 EIF2S3 EIF3A EIF3B EIF3E EIF3G EIF3H EIF3I EIF3J EIF3K EIF4A1 EIF4A2 EIF4E EIF4EBP1 EIF4G1 EIF4H EIF5 EIF5A EIF5B ELAVL1 ELOVL1 ELOVL2 ELOVL5 ENO1 ENO2 ENTPD1 ENTPD4 EP300 EPRS1 ETHE1 ETNK1 EXOSC2 EXOSC6 EXOSC8 FADS1 FADS2 FAH FAR1 FAR2 FASN FAU FBP1 FBXL5 FBXW2 FBXW7 FDPS FHIT FMO5 FTH1 FURIN G0S2 G6PD GAA GALK1 GALNT11 GALNT6 GAPDH GATM GBE1 GCLC GCNT1 GFPT2 GK GLB1 GLCE GLIPR1 GLRX GLS GLUL GM2A GMPS GNA11 GNA15 GNAI1 GNAI2 GNAO1 GNAQ GNAS GNB1 GNB2 GNB3 GNB4 GNB5 GNG2 GNG4 GNG5 GNPDA2 GNS GPAA1 GPC1 GPC2 GPC6 GPCPD1 GPHN GPX4 GPX7 GSPT2 GSR GSTA4 GSTK1 GSTM3 GSTO1 GUK1 GYG1 HADH HADHB HAGH HAL HCCS HEXA HEXB HIBCH HK1 HK3 HMGCS1 HMOX1 HNMT HNRNPD HPSE HSD17B4 HSPA8 HSPA9 HSPB1 HSPD1 HYAL2 HYI IDH1 IDH3G IDI1 IMPA2 IMPDH1 IMPDH2 INHBB INPPL1 IQGAP1 ISYNA1 ITPK1 ITPKB ITPR2 IVD KCNB1 KDSR KHSRP KYNU LAP3 LDHA LDHB LGMN LMAN1 LONP2 LPCAT1 LPCAT2 LPGAT1 LPIN1 LPL LSM2 LSM3 LSM4 LSM5 LSM6 LTA4H MAN1A1 MAN1A2 MAN2A1 MAPDA MAPKAPK2 MARCKS MAT2A MAT2B MBOAT2 MBOAT7 MDH1 MDH2 ME2 MED10 MED13L MED14 MED15 MED17 MED19 MED24 MED6 METTL2B METTL6 MGAT1 MGAT4A MGAT5 MGLL MGST1 MGST3 MIF MLEC MLX MMAB MMUT MSMO1 MTHFD1 MTM1 MTMR14 MTMR3 MTMR4 MTMR6 MTR MTX2 NADK NAGK NAMPT NCBP2 NCOA1 NCOA3 NCOR1 NCOR2 NFYB NME1 NME3 NME4 NME7 NMNAT3 NOP56 NPL NT5C NT5C2 NUP153 NUP214 NUP42 NUP50 NUP54 NUP62 NUP93 OAZ1 OAZ2 ODC1 OXCT1 P4HA1 PABPC1 PAFAH1B1 PAFAH1B2 PAFAH1B3 PAICS PAIP1 PANK3 PAX6 PCBD1 PCCA PDE1C PDE3B PDE4A PDE4D PDE7A PDE9A PDHA1 PDIA3 PDK4 PDPR PDXK PFDN1 PFDN2 PFDN5 PFKFB4 PFKL PFKM PGAM1 PGAP1 PGD PGK1 PGLS PGM2 PGM2L1 PGM3 PGP PHAX PHKA2 PHKB PHPT1 PI4KB PIGF PIGG PIK3C2A PIK3C3 PIK3CA PIK3CD PIK3CG PIK3R1 PIK3R3 PIK3R5 PIKFYVE PIP4K2B PIP5K1A PKM PLA2G12A PLAAT3 PLAUR PLBD1 PLCB1 PLCB2 PLCG1 PLCG2 PLIN2 PMPCB PNP PNPLA2 PNPLA8 PNPT1 POLD2 POLD4 POLE POLE4 POLR2A POLR2B POLR2C POLR2D POLR2F POLR2H POLR2I POLR2J POLR3GL POM121 PPARGC1B PPAT PPM1L PPP1CA PPP1CC PPP2CA PPP2CB PPP2R1A PRIM1 PRIM2 PRKAA1 PRKACA PRKACB PRKAG2 PRKAR2B PRKCD PSAP PSMA3 PSMA4 PSMB1 PSMB10 PSMB2 PSMB5 PSMB6 PSMB7 PSMB8 PSMB9 PSMC1 PSMC2 PSMC3 PSMC5 PSMC6 PSMD11 PSMD12 PSMD14 PSMD2 PSMD3 PSMD4 PSMD6 PSMD8 PSME1 PSME2 PSME4 PTDSS1 PTGS2 PYCR1 PYGL RANBP2 RAP1A RAP1B RBM8A RDH11 RENBP RNPS1 RORA RPL10A RPL11 RPL12 RPL13 RPL15 RPL17 RPL18A RPL21 RPL24 RPL26 RPL27 RPL28 RPL29 RPL3 RPL30 RPL34 RPL36A RPL37 RPL37A RPL38 RPL39 RPL41 RPL7 RPL8 RPL9 RPLP1 RPLP2 RPN1 RPN2 RPS10 RPS12 RPS13 RPS14 RPS16 RPS17 RPS19 RPS2 RPS21 RPS23 RPS24 RPS28 RPS4Y1 RPS5 RPS8 RPS9 RPSA RRM1 RXRA SAT1 SAT2 SDC2 SDHC SDHD SEC11A SEC11C SEC13 SEC23A SEC31A SEC61A1 SEC61G SEMA6D SEPHS1 SEPHS2 SGMS1 SGMS2 SLC16A1 SLC16A3 SLC16A4 SLC25A4 SLC25A5 SLC25A6 SLC2A3 SLC6A8 SMARCD3 SMG1 SMG6 SMG7 SMS SNAP25 SNRPD1 SNRPD2 SNRPD3 SNRPE SNRPF SNRPG SPCS1 SPCS2 SPTLC2 SQLE SRM SRP14 SRP19 SRP54 SRP72 SRP9 SSR1 SSR2 ST3GAL1 ST3GAL3 ST8SIA2 ST8SIA3 STARD4 STK11 STX1A STXBP1 SUCLA2 SUCLG2 SULT1A1 SUMF1 TALDO1 TBCA TBCB TBCC TBCD TBCE TBL1X TBL1XR1 TBXAS1 TCP1 TEAD1 TECR THTPA TIMM13 TIMM8B TKT TM7SF2 TNPO1 TOMM20 TOMM40 TPK1 TPR TRAM1 TRMT11 TUBA1A TUBA1B TUBA4A TUBB2A TUBB2B TUBB3 TUBB4B TUSC3 TXN TYMP TYMS UAP1 UBA52 UGCG UGGT2 UGP2 UMPS UPF2 UPF3A UPF3B UPP1 UROS USP11 VAMP2 VAPB VBP1 VCAN VDAC1 WARS1 XPO1 XRN1 XRN2 ZFP36 ZFP36L1
